Gene lists read by software from the paper's tables and supplementary files (Rummagene). Names were converted to human gene symbols, whatever the organism studied; row order is not kept.

Genes (489): ABAT, ACAA2, ACKR5, ACVRL1, ADA, ADAM15, ADAM17, ADAM8, ADGRD1, ADIPOQ, ADM, ADORA1, ADORA2B, ADSL, AGER, AGTRAP, AHCY, AIMP1, AJUBA, AK4, AKT1, ALAD, ALAS1, ALAS2, ALDH3A1, ALKBH5, ANG, ANGPT2, ANGPT4, ANGPTL4, ANK1, ANKRD1, APAF1, APBA3, APOLD1, AQP1, AQP3, ARNT, ARNT2, ASCL2, ATG16L1, ATG9B, ATM, ATP1B1, ATP2A2, ATP7A, ATR, B3GAT1, BACH1, BAD, BBC3, BCL2, BECN1, BHLHE40, BIRC2, BMAL1, BMAL2, BMP2, BMP7, BNIP3, BNIP3L, BRIP1, BSG, CA2, CA9, CAD, CAPN2, CARD16, CASP1, CASP3, CASR, CAT, CAV1, CBFA2T3, CCNA2, CCNB1, CD24, CD34, CD38, CDKN1B, CEMP1, CEP192, CFLAR, CHCHD2, CHRDL1, CHRNA4, CHRNA7, CHRNB2, CIAO3, CIRBP, CITED2, CITED4, CLCA1, CLDN3, COL4A1, COX4I2, CPEB1, CPEB2, CREB1, CREBBP, CRYAB, CSNK1D, CTNNB1, CUL2, CXCL12, CXCR4, CXXC5, CYB5A, CYB5R3, CYBA, CYBB, CYGB, CYP1A1, DAPK1, DDAH1, DDIT3, DDIT4, DDIT4L, DEPP1, DIPK2A, DNAH8, DNM1L, DNMT3A, DNMT3B, DPP4, DRD2, DYRK2, E2F1, E2F3, EDN1, EDNRA, EGLN1, EGLN2, EGLN3, EGR1, EIF3E, EIF4EBP1, ELOB, ELOC, ENDOG, ENG, ENO1, EP300, EPAS1, EPO, ERCC2, ERCC3, ERO1A, ETS1, F7, FABP1, FAM162A, FBXL14, FIS1, FLCN, FMN2, FN1, FOXO3, FOXO4, FUNDC1, FZD4, GATA6, GNB1, GNGT1, HIF1A, HIF1AN, HIF3A, HIGD1A, HIGD1B, HIGD1C, HIGD2A, HIGD2B, HILPDA, HIPK2, HK2, HMOX1, HMOX2, HP1BP3, HSD11B2, HSF1, HSP90B1, HSPD1, HTR2B, HYOU1, ICAM1, IKBKB, ING4, IRAK1, ITGA2, ITPR1, ITPR2, JUN, KCNA5, KCNB1, KCND2, KCNK2, KCNK3, KCNK9, KCNMA1, KCNMB1, KDR, KLHL20, LDHA, LEP, LIMD1, LMNA, LONP1, LOXL2, LRP5, LTA, MACIR, MANF, MAP2K6, MAPK12, MAPK8IP1, MB, MDM2, MDM4, MECP2, MGARP, MIEF1, MMP14, MMP2, MPL, MST1, MT-ATP6, MT-ATP8, MT-CO1, MT-CO2, MT-CO3, MT-CYB, MT-ND1, MT-ND2, MT-ND3, MT-ND4, MT-ND4L, MT-ND5, MT-ND6, MT3, MTHFR, MTOR, MYB, MYC, MYOCD, NAA10, NCBP2AS2, NCOA1, NCOA2, NDNF, NDP, NDRG1, NDUFS2, NECAB3, NF1, NFE2L2, NFKB1, NFKBIA, NGB, NKX3-1, NOL3, NOP53, NOS1, NOS2, NOTCH1, NOTCH2, NOTCH3, NOX1, NOX4, NPAS1, NPAS3, NPEPPS, NPPA, NPPC, NR4A2, NT5C1A, NTRK1, OMA1, OPA1, OPRD1, P2RX2, P2RX3, P4HB, P4HTM, PAK1, PAM, PCK1, PDCL3, PDK1, PDK3, PDLIM1, PENK, PFKFB2, PFKFB3, PFKFB4, PFKL, PGF, PGK1, PHB2, PHLDA2, PIN1, PINK1, PKLR, PKM, PLAT, PLAU, PLAUR, PLEKHN1, PLK3, PLOD1, PLOD2, PMAIP1, PML, POSTN, PPARA, PPARD, PPARGC1A, PPP1CA, PPP1R12A, PRKAA1, PRKCE, PRNP, PSMA1, PSMA2, PSMA3, PSMA4, PSMA5, PSMA6, PSMA7, PSMA8, PSMB1, PSMB10, PSMB11, PSMB2, PSMB3, PSMB4, PSMB5, PSMB6, PSMB7, PSMB8, PSMB9, PSMC1, PSMC2, PSMC3, PSMC4, PSMC5, PSMC6, PSMD1, PSMD10, PSMD11, PSMD12, PSMD13, PSMD14, PSMD2, PSMD3, PSMD4, PSMD5, PSMD6, PSMD7, PSMD8, PSMD9, PSME1, PSME2, PSME3, PSME4, PSMF1, PTEN, PTGIS, PTGS2, PTK2B, PTN, PTPRB, RAF1, RAMP2, RBM3, RBPJ, RBX1, REG1A, REST, RETNLB, RGCC, RHOA, RHOT1, RHOT2, RNF4, ROCK2, RORA, RPL8, RPS27A, RTN4, RWDD3, RYR1, RYR2, S100B, SCAP, SCFD1, SCN2A, SDIM1, SEM1, SEMA4B, SESN2, SFRP1, SIAH2, SIRT1, SIRT2, SIRT4, SLC11A2, SLC29A1, SLC2A1, SLC2A4, SLC2A8, SLC35H1, SLC38A1, SLC6A4, SLC8A1, SLC8A3, SLC9A1, SMAD3, SMAD4, SNAI1, SOD2, SOD3, SORL1, SRC, SRF, STC1, STC2, STOX1, STUB1, SUMO1, SUV39H1, SUV39H2, TAL1, TBL2, TDRD9, TEK, TERT, TGFB1, TGFB2, TGFB3, TGFBR2, TGFBR3, TH, THBS1, TIGAR, TLR2, TM9SF4, TMBIM6, TMEM204, TNKS2, TP53, TRAK1, TREM2, TRH, TRIB3, TRPA1, TRPC6, TSPAN12, TWIST1, TXN2, UBA52, UBB, UBC, UBE2D1, UBE2D2, UBE2D3, UBE2I, UBE2T, UBQLN1, UCN3, UCP2, UCP3, USF1, USP19, USP28, VASN, VCAM1, VEGFA, VEGFB, VEGFC, VEGFD, VHL, VRK2, WDR26, WDR83, WTIP, XRCC1, ZFP36, ZFP36L1, ZNF408
Column: Table_1.xlsx-Table_S1-Gene
Caption: validation dataset. In total, 510 hypoxia-related genes were extracted from the UniProt database ( **Table S1**)  Click here for additional data file

Paper: PMC9516397
